Paper: PMC4670517
Source: Rummagene, which extracts columns of genes from supplementary tables. Genes are given as human symbols even where the study used another organism, and not in the table's order.

Column: 40478_2015_261_MOESM1_ESM.docx-0-Antigen
Genes (8): HK2, PDP1, SLC16A7, LDHB, MDH2, PKM, OGDH, LDHA
